Source: Rummagene, which extracts columns of genes from supplementary tables. Genes are given as human symbols even where the study used another organism, and not in the table's order.

Genes (11): DCX, GFAP, SOX1, TH, PAX6, TUBB3, GAD1, SOX2, POU5F1, CHAT, MAP2
Column: 13577_2025_Article_1230.nxml-Table_1-Gene

Paper: PMC12064636
